Paper: PMC4122923
Gene lists read by software from the paper's tables and supplementary files (Rummagene). Names were converted to human gene symbols, whatever the organism studied; row order is not kept.

Column: supp_evu125_S3_BLAT_results_104_CGIs.xlsx-BLAT_results_104_CGIS-gene
Caption: Supplementary Data
Genes (91): AACS, ADCY10, ADGRD1, AGBL4, AK7, AP2B1, ARMC9, ASIC2, ASRGL1, ATG7, BANP, BCR, BNIP2, BOP1, CACNA2D4, CAPS2, CD163L1, CDK19, CEP120, CLCA4, CLTRN, COL23A1, CORIN, DACH1, DBT, DCAF6, DTWD2, EFCAB11, EFHC2, ELK1, ESPN, EVI5, FRAS1, FRMPD4, FSD1L, GLT1D1, GXYLT2, HSF2BP, IGF2BP1, IQSEC3, JAK2, JAM3, KCNMB3, LRP5, MAD1L1, MCCC1, MGST2, MIGA1, MYO1D, MYO1E, NSD1, OPHN1, PARP11, PDCD6, PDE3A, PDXDC1, PLEKHA5, PLPP1, PPM1G, PPP6R2, PRKX, PRSS57, PSTPIP2, PTPN9, PTPRD, RB1, RBMS1, RBPJ, RCL1, RGMA, RGS7, RNF157, RPH3AL, RSF1, SAXO1, SLC7A5, SLC9C1, SRPK2, SSBP3, SV2C, SYT16, TCERG1L, TPM3, TTC39B, UBE2K, UBR7, UBTD2, UNC80, WLS, XKR4, ZCCHC14

Column: evu125.nxml--Gene; supp_evu125_S2_read_analysis_candidate_CGIs_methylome2.xlsx-Read_analysis_methylome2-gene
Caption: methylation, we first determined the methylation level of each sequence read of these CGIs (**table 3**)  Read Analysis and CpG Methylation of CGIs with Intermediate Methylation Levels (Methylome 1)DCAFGXYLT2SLC9C1MAD1L1ASRGL1CACNA2D4PARP11CD163L1RB1PDXDC1SLC7A5MYO1DASIC2HSF2BP
Genes (13): ASIC2, ASRGL1, CACNA2D4, CD163L1, GXYLT2, HSF2BP, MAD1L1, MYO1D, PARP11, PDXDC1, RB1, SLC7A5, SLC9C1
